Gene lists read by software from the paper's tables and supplementary files (Rummagene). Names were converted to human gene symbols, whatever the organism studied; row order is not kept.

Genes (7): ATP5PF, F5, F8, F7, F9, F3, F2
Column: ACPS-146-272-s001.docx-10-Final_Diagnosis; ACPS-146-272-s001.docx-11-First_Diagnosis; ACPS-146-272-s001.docx-11-Final_Diagnosis; ACPS-146-272-s001.docx-12-Subchapter
Caption: Appendix S1 Supporting Information  Click here for additional data file

Paper: PMC9543445
